Paper: PMC8669726
Source: Rummagene, which extracts columns of genes from supplementary tables. Genes are given as human symbols even where the study used another organism, and not in the table's order.

Column: fimmu-12-757279.nxml--Cytokines
Caption: assessed the association with engraftment for all 44 cytokines (Fisher’s exact P-values given in **Table 2**)  Fisher’s exact test of cytokines for association with engraftment between the engrafted and rejected groups, P values (*P < 0.05, **P < 0.01, ***P < 0.001)BAFFbNGFEotaxinFGFG-CSFGM-CSFGROaHGFIFN-a2IFN-gIL-10IL-12p70IL-13IL-15IL-16IL-17IL-18 #IL-1bIL-1RAIL-2IL-2RAIL-3IL-4IL-5IL-6IL-7IL-8IL-9IP10LIFMCP-1MCSFMIFMIGMIP-1aMIP-1bPDGF-BBRANTESSCFSCGFbTGF-b1TNF-aTRAILVEGF
Genes (24): TNFSF13B, IL4, IL17A, VEGFA, IL2, LIF, CXCL1, CXCL9, CCL2, IL10, TNF, IL3, CSF1, IL7, IL6, TNFSF10, IL13, IL15, IL5, KITLG, IL9, MIF, CCL5, HGF
